Paper: PMC6711945
Source: Rummagene, which extracts columns of genes from supplementary tables. Genes are given as human symbols even where the study used another organism, and not in the table's order.

Column: 13238_2019_610_MOESM2_ESM.xlsx-S1-Unnamed_1
Caption: Supplementary material 2 (XLSX 23 kb)
Genes (23): AADAC, ADAMTS19, ASTE1, CCN4, CSRP1, DIO2, DOK6, GABRA2, GFRA1, GOLGA6L19, GPRC5B, HGF, NEK11, NOX4, PHF1, PTGS1, RELN, RGPD5, SIM2, SLC35F3, TENM1, TERF2IP, TNFSF15

Column: 13238_2019_610_MOESM2_ESM.xlsx-S2-Unnamed_1
Caption: Supplementary material 2 (XLSX 23 kb)
Genes (25): CLDN5, COL17A1, CRACR2B, HAPLN1, IGFN1, IRF6, IRX3, KCNK3, MAGED4B, OLFML1, PAX8, PEX5L, PITX1, PITX2, PLXNA4, PNPO, PPP1R14A, ROR2, S100A6, SYNGAP1, TENM2, TINAGL1, ZIC1, ZNF350, ZNF558

Column: 13238_2019_610_MOESM2_ESM.xlsx-S3-Unnamed_1
Caption: Supplementary material 2 (XLSX 23 kb)
Genes (25): ARX, BCAM, COLEC12, CSRP1, CYP26A1, DSP, EDNRB, ID3, LY6E, MMRN1, NEUROG2, NID2, NPTX2, PACSIN3, PCOLCE, PMEL, RELN, RENBP, SEMA3C, SHH, SPON1, SULF1, SYNPO, TERF2IP, UAP1L1

Column: 13238_2019_610_MOESM2_ESM.xlsx-S4-Unnamed_1
Caption: Supplementary material 2 (XLSX 23 kb)
Genes (23): ACTC1, CADPS, CCN2, CELF4, CFDP1, COL3A1, COL6A3, DUSP6, FRZB, GABARAPL2, GRIA2, NHLH2, NOS1, NSG2, OTP, PAX7, PCDHB5, PDLIM3, PSMG3, TAF2, ZFP1, ZNF431, ZNF558
